Paper: PMC11675580
Source: Rummagene, which extracts columns of genes from supplementary tables. Genes are given as human symbols even where the study used another organism, and not in the table's order.

Column: gels-10-00837.nxml-Table_3-Formulation
Genes (9): ATP5PF ATR F10 F2 F3 F5 F7 F8 F9
